Paper: PMC9368822
Gene lists read by software from the paper's tables and supplementary files (Rummagene). Names were converted to human gene symbols, whatever the organism studied; row order is not kept.

Column: ijms-23-08758.nxml--Gene
Caption: PCR was conducted using specific forward and reverse primers for each gene listed in **Table 1**  List of specific forward and reverse primers for each gene when qRT PCR was conductedhprthPar4LGR5CEACAM1CD44ALDH1OCT4OLFM1CyclinD1
Genes (6): POU5F1, CD44, CEACAM1, LGR5, ALDH1A1, OLFM1
